Paper: PMC8607594
Source: Rummagene, which extracts columns of genes from supplementary tables. Genes are given as human symbols even where the study used another organism, and not in the table's order.

Column: 12870_2021_3328_MOESM1_ESM.xlsx-S6-Supplemental_Table_S6_Fixation_index_FST_values_between_the_subpopulation_in_the_panel
Caption: A panel of **1**  Additional file 1: Supplementary Tables. Table S1. List of the sesame lines from the SCHUJI panel and their geographical origin. Table S2. Cross-validation error for K=1-10. Table S3. Mean, standard deviations (SD) and coefficient of variation (CV) of the measured traits. Table S4. Phenotypic Correlations and P-values among the measured traits. Table S5. Cluster means from the K-means clustering analysis. Table S6. Fixation index (FST) values between the subpopulation in the panel. Table S7. Genomic heritability estimates of the measured traits. Table S8. Genomic correlations among the measured traits. Table S9. Significant genetic markers (SNPs) that are associated with the traits in the experiment. Table S10. Candidate genes for flowering date and seed-yield traits
Genes (5): KRT5, KRT1, KRT7, KRT4, KRT3
